Paper: PMC10300156
Source: Rummagene, which extracts columns of genes from supplementary tables. Genes are given as human symbols even where the study used another organism, and not in the table's order.

Column: 10549_2023_6998_MOESM1_ESM.pdf-0-BRx50_CTC_Line
Caption: Supplementary file1 (PDF 449 KB)—Fig. 1 Treatment histories of metastatic breast cancer patients harboring mutant ESR1 (A) or wild type ESR1 (B). Red arrow indicates the timepoint at which CTCs were collected and cultures were generated. Blue arrows indicate time of diagnosis of metastatic cancer and patient death. Fig. 2 ESR1-mutant CTCs with fulvestrant resistance are sensitive to elacestrant. ESR1 mutant CTC lines Brx68 (A) and Brx211 (B) were treated with fulvestrant (100nM) for 7 days. The resistant cells were then re-treated with fulvestrant or with elacestrant for 7 days. Graphs show relative cell viability. Fig. 3 ESR1-wildype CTCs with fulvestrant resistance are sensitive to elacestrant. The ESR1 wildtype CTC line Brx390 was treated with fulvestrant (100nM) for 7 days. The resistant cells were then re-treated with either fulvestrant or with elacestrant for 7days. Graphs show relative cell viability. Fig. 4 Long term treatment of elacestrant displays a persistent phenotype The effect of elacestrant on ER protein levels is independent of changes in ESR1 mRNA expression. MCF7 cells were treated with increasing concentrations of elacestrant (DMSO, 0.5, 5 and 500 nM) for various times and ESR1 mRNA expression was measured using qPCR
Genes (17): ADAMTSL3, CIITA, ESR1, FANCG, FEV, GPC3, IGF2R, IKZF1, IRAK4, JAK3, KLHL4, LRP1B, NCOA1, NOTCH2, NUP98, PLAG1, TIAM1

Column: 10549_2023_6998_MOESM1_ESM.pdf-1-BRx68_CTC_Line
Genes (13): BCL9, CHD1L, CSNK1A1L, DCLK1, ESR1, MSN, NTRK1, NUTM1, P2RY8, PIK3CA, TIAM1, TP53, TTN

Column: 10549_2023_6998_MOESM1_ESM.pdf-2-Brx211_CTC_Line
Genes (5): AURKA, CDH1, ESR1, PIK3CA, TSC2

Column: 10549_2023_6998_MOESM1_ESM.pdf-3-Brx250_CTC_Line
Genes (10): ATM, ATRX, CDH1, ERBB3, ERBB4, KRAS, MET, NF1, NKX2-1, TP53
